Paper: PMC7748153 (part 1 of 6)
Source: Rummagene, which extracts columns of genes from supplementary tables. Genes are given as human symbols even where the study used another organism, and not in the table's order.

Column: pone.0242773.s023.xlsx-Duda_S4-Gene
Caption: measure of a mutation’s likeliness to be associated with ASD. For the Duda’s list (**S4 Table**)  The shortlisted genes from the scoring systems, which can be found in the supporting excel file.(XLSX)  Click here for additional data file
Genes (2100): AAK1, ABCA5, ABCC5, ABI2, ABL2, ABLIM3, ABTB3, ACAP2, ACAP3, ACBD5, ACSL6, ACTL6B, ACTR2, ACVR1B, ACVR2A, ADAM22, ADAM23, ADCY1, ADCY2, ADCY8, ADCY9, ADCYAP1, ADD2, ADGRA1, ADGRB1, ADGRB2, ADGRB3, ADGRL2, ADGRL3, AEBP2, AFDN, AFF3, AFF4, AFTPH, AGAP1, AGRN, AGTPBP1, AHCTF1, AJAP1, AK5, AKAP10, AKAP11, AKAP17A, AKAP5, AKAP6, AKAP8, AKAP9, AKIRIN2, ALCAM, ALDH5A1, ALKBH8, ALS2, AMMECR1L, AMN1, AMPH, ANGEL2, ANK2, ANK3, ANKHD1-EIF4EBP3, ANKIB1, ANKRD10, ANKRD11, ANKRD12, ANKRD13B, ANKRD13C, ANKRD17, ANKRD26, ANKRD28, ANKRD34A, ANKRD50, ANKRD6, ANKS1B, ANO3, ANO4, AP1AR, AP1G1, AP2B1, AP3B2, AP3M2, AP3S1, AP4E1, APBA1, APBA2, APBB2, APC, APC2, APPBP2, APPL1, ARAP2, ARB2A, ARFGEF1, ARGLU1, ARHGAP20, ARHGAP21, ARHGAP26, ARHGAP32, ARHGAP33, ARHGAP35, ARHGAP39, ARHGAP44, ARHGEF12, ARHGEF2, ARHGEF7, ARHGEF9, ARID1A, ARID1B, ARID2, ARID4A, ARID4B, ARIH1, ARK2C, ARMC8, ARMCX5, ARNT2, ARPP21, ASAP1, ASAP2, ASH1L, ASIC1, ASIC2, ASPHD2, ASTN1, ASXL1, ASXL2, ASXL3, ATAD2B, ATAT1, ATCAY, ATF7IP, ATG2B, ATL1, ATN1, ATOSA, ATP11B, ATP1A2, ATP1A3, ATP1B1, ATP2B1, ATP2C1, ATP6V0A1, ATP8A1, ATP8A2, ATP9A, ATRN, ATRNL1, ATRX, ATXN1, ATXN2, ATXN7, ATXN7L3, ATXN7L3B, AUTS2, AVL9, AXIN2, B3GALT1, B3GALT2, B3GAT1, B4GALNT1, B4GALNT4, B4GALT6, BAALC, BACH2, BAG4, BAHCC1, BAIAP2, BASP1, BAZ2A, BAZ2B, BBS7, BCL11A, BCL11B, BCL9, BCLAF1, BCOR, BCR, BDNF, BDP1, BEND6, BHLHE22, BICD1, BICD2, BIRC6, BLTP1, BLTP3B, BMPER, BMPR2, BOD1L1, BPNT2, BPTF, BRD1, BRD3, BRD4, BRD8, BRINP2, BRINP3, BRPF1, BRSK1, BRSK2, BRWD1, BSN, BTAF1, BTBD10, BTBD3, BTBD7, BTBD8, BTBD9, C1QL3, C1QTNF4, CA10, CAB39, CABLES2, CACNA1B, CACNA1C, CACNA1D, CACNA1G, CACNA2D1, CACNA2D2, CACNA2D3, CACNB1, CACNB2, CACNB4, CACNG2, CACNG3, CACNG4, CACNG8, CADM1, CADM2, CADPS, CALB1, CALN1, CAMK1D, CAMK1G, CAMK2B, CAMK2D, CAMK2N1, CAMKK2, CAMSAP1, CAMSAP2, CAMTA1, CAMTA2, CARMIL1, CASD1, CASK, CASKIN1, CASTOR2, CBFA2T3, CBL, CBLB, CBLL1, CBLN1, CBLN2, CBLN4, CBX4, CBX5, CCAR1, CCDC112, CCDC6, CCDC85A, CCDC88A, CCK, CCNG2, CCNI, CCNL1, CCNL2, CCNT1, CCNT2, CCNY, CCP110, CD99L2, CDC27, CDC42BPA, CDC42BPB, CDC42EP3, CDC5L, CDH10, CDH13, CDH2, CDH22, CDH4, CDH8, CDH9, CDK12, CDK13, CDK14, CDK17, CDK19, CDK5R1, CDK5R2, CDK8, CDKL1, CDKL2, CDKL3, CELF1, CELF2, CELF3, CELF4, CELF5, CELF6, CELSR2, CELSR3, CEP104, CEP120, CEP170, CEP350, CEP70, CEP83, CERS6, CERT1, CHD3, CHD4, CHD5, CHD6, CHD8, CHD9, CHGB, CHIC1, CHKA, CHL1, CHM, CHN2, CHRNA7, CHST1, CHST10, CHST15, CIC, CILK1, CIT, CKAP5, CLASP1, CLASP2, CLCN4, CLCN6, CLIP1, CLIP3, CLIP4, CLK4, CLMP, CLOCK, CLSTN2, CLTC, CLVS1, CLVS2, CMIP, CNIH2, CNIH3, CNKSR2, CNNM1, CNOT2, CNOT4, CNOT6, CNOT6L, CNOT7, CNR1, CNRIP1, CNST, CNTN2, CNTN3, CNTN4, CNTN6, CNTNAP1, CNTNAP2, COCH, CPE, CPEB1, CPEB2, CPEB3, CPEB4, CPLX2, CPNE4, CPNE5, CPSF6, CPSF7, CPT1C, CRAMP1, CREBBP, CREBRF, CREBZF, CREG2, CRH, CRHBP, CRIM1, CRKL, CRTAC1, CRTC1, CSDC2, CSGALNACT1, CSMD1, CSMD3, CSNK1A1, CSNK1E, CSNK1G1, CSNK1G3, CSPG5, CSPP1, CSRNP2, CSRNP3, CSTF2T, CTCF, CTDSPL2, CTIF, CTNNA2, CTNND2, CTTNBP2, CUL5, CUX2, CXXC4, CYFIP2, CYP4X1, CYRIA, CYRIB, DAAM1, DAB1, DAB2IP, DAGLA, DAPK1, DBN1, DCAF5, DCLK1, DCLK2, DCLK3, DCUN1D1, DCX, DDAH1, DDHD1, DDHD2, DDN, DDX17, DDX3X, DDX42, DDX46, DDX5, DDX50, DDX6, DENND4A, DENND5B, DGKB, DGKD, DGKE, DGKG, DGKI, DHX36, DHX57, DIAPH2, DICER1, DIDO1, DIO2, DIP2B, DIP2C, DIPK1A, DISP2, DIXDC1, DKK3, DLG2, DLG3, DLG4, DLG5, DLGAP1, DLGAP2, DLGAP3, DLGAP4, DLX1, DLX2, DLX5, DMD, DMXL2, DNAJB14, DNAJB5, DNAJC13, DNAJC5, DNAJC6, DNER, DNM3, DNMT3A, DOC2B, DOCK3, DOCK4, DOCK7, DOCK9, DOK4, DOP1A, DOP1B, DPF1, DPP10, DPP6, DPYSL2, DPYSL3, DPYSL4, DPYSL5, DRP2, DSCAM, DST, DTNA, DUSP4, DUSP7, DUSP8, DYNC1H1, DYRK1A, DYRK2, DZANK1, DZIP1, DZIP3, ECPAS, EDEM3, EDIL3, EEA1, EEF2K, EEIG2, EFNA3, EFNB2, EFNB3, EFR3B, EGR3, EHBP1, EHMT1, EIF3A, EIF4ENIF1, EIF4G3, EIF5B, ELAVL2, ELAVL3, ELAVL4, ELFN1, ELFN2, ELMO1, ELMOD1, ELOVL4, ELOVL6, EML5, EMX2, ENAH, ENC1, ENOX1, ENPP5, ENTREP2, EP400, EPB41, EPB41L1, EPB41L2, EPC1, EPC2, EPHA3, EPHA4, EPHA5, EPHA7, EPHB1, EPHX4, EPM2AIP1, EPN2, ERC1, ERC2, ESCO1, ESRRG, ETNK1, ETV1, ETV5, EVI5, EVL, EXOC5, EXOC6B, EXOC8, EXT1, EZH1, FAM110B, FAM117B, FAM131A, FAM131B, FAM135A, FAM13A, FAM13B, FAM13C, FAM168A, FAM168B, FAM169A, FAM171A1, FAM171B, FAM193A, FAM199X, FAM20B, FAM219A, FAM222B, FAM234B, FAM81A, FAM8A1, FAT3, FAXC, FBRSL1, FBXL16, FBXL17, FBXL19, FBXL2, FBXL20, FBXL3, FBXO11, FBXO21, FBXO28, FBXO41, FBXO45, FBXW11, FCHO2, FCHSD2, FEM1B, FEM1C, FEZF2, FGD4, FGF12, FGF13, FGF14, FGFR1OP2, FHIP1B, FHIP2A, FJX1, FKTN, FLRT1, FLRT2, FLRT3, FMN2, FMNL2, FMR1, FNBP1L, FNBP4, FNDC3A, FNIP1, FNIP2, FOXG1, FOXJ2, FOXJ3, FOXK2, FOXN3, FOXP1, FOXP2, FRMD4A, FRMD5, FRMPD4, FRY, FRYL, FSTL5, FUBP1, FUT8, FUT9, FZD3, G2E3, GABBR1, GABBR2, GABRA2, GABRA3, GABRA4, GABRA5, GABRB1, GABRB2, GABRB3, GABRD, GABRG1, GABRG2, GAD1, GAD2, GALNT13, GALNT9, GALNTL6, GAP43, GAPVD1, GARNL3, GAS7, GATAD2B, GCC2, GDA, GDAP1, GDPD1, GFOD1, GFRA2, GGA3, GGNBP2, GIGYF2, GIT2, GLCCI1, GLCE, GLG1, GLRA2, GLS, GMCL1, GNG2, GNG4, GNPTAB, GOLGA1, GOLGA4, GOLM2, GON4L, GOPC, GPATCH8, GPC5, GPCPD1, GPD2, GPHN, GPM6A, GPR119, GPR155, GPR158, GPR176, GPR22, GPR85, GPR88, GPRASP1, GPRASP3, GPRIN1, GPSM1, GRAMD1B, GRAMD4, GREM2, GRIA1, GRIA2, GRIA3, GRIA4, GRID1, GRIK1, GRIK2, GRIK5, GRIN2A, GRIN3A, GRIP1, GRK3, GRM1, GRM2, GRM3, GRM5, GRM7, GRM8, GSE1, GSK3B, GTF2A1, GUCY1A1, HACE1, HCFC1, HCFC2, HCN1, HCN3, HDAC4, HDGFL3, HECA, HECTD1, HECTD2, HECTD4, HECW1, HECW2, HELZ, HERC1, HERC2, HERC3, HES5, HIPK1, HIPK3, HIVEP1, HIVEP2, HLF, HMG20A, HMGCLL1, HMGCR, HMGCS1, HNRNPA3, HNRNPH1, HNRNPR, HNRNPU, HNRNPUL2, HOMER1, HOMER2, HOOK1, HOOK3, HP1BP3, HPCA, HPCAL4, HS2ST1, HS3ST2, HS3ST4, HS6ST2, HSPA12A, HUWE1, HYCC2, IBTK, ICA1L, ICE1, ID4, IDS, IGSF21, IGSF3, IL1RAPL1, ILDR2, INA, ING3, INO80D, INPP4A, INPP5F, INTS6, INTS6L, IPO7, IQSEC3, IRF2BP2, IRF2BPL, IRGQ, IRS1, ISLR2, ITPR1, ITSN1, ITSN2, JADE1, JAKMIP1, JAKMIP2, JAKMIP3, JARID2, JAZF1, JMJD1C, JMY, JPH3, JPH4, KALRN, KANSL1, KANSL1L, KAT6B, KATNAL1, KBTBD11, KBTBD2, KBTBD7, KCNA2, KCNA4, KCNA6, KCNAB1, KCNB1, KCNC1, KCNC2, KCND2, KCND3, KCNH1, KCNIP1, KCNIP2, KCNIP3, KCNIP4, KCNJ10, KCNJ3, KCNJ9, KCNK2, KCNMA1, KCNMB4, KCNN2, KCNQ2, KCNQ3, KCNQ5, KCNT2, KCNV1, KCTD1, KCTD4, KDM2A, KDM2B, KDM3B, KDM4B, KDM4C, KDM5A, KDM5B, KDM6A, KDM6B, KDM7A, KHDRBS1, KHDRBS2, KHDRBS3, KHSRP, KIAA0232, KIAA0319, KIAA0408, KIAA0513, KIAA0753, KIAA1549, KIAA1549L, KIDINS220, KIF1A, KIF1B, KIF21A, KIF21B, KIF2A, KIF3B, KIF5A, KIF5B, KIF5C, KIRREL3, KLF12, KLF7, KLF9, KLHDC10, KLHL1, KLHL2, KLHL24, KLHL28, KLHL29, KLHL5, KLHL8, KLHL9, KMT2A, KPNA3, KPNA4, KRIT1, KRR1, L1CAM, L3MBTL3, LAMP5, LANCL2, LANCL3, LARP1, LARP4, LARP4B, LATS1, LCLAT1, LCOR, LCORL, LDB2, LEMD3, LGI1, LHFPL4, LHX2, LHX6, LIMCH1, LIN7A, LIN7C, LINGO1, LINGO2, LMBR1, LMO3, LMO4, LMO7, LMTK2, LNPEP, LNPK, LONRF1, LONRF2, LPCAT1, LPGAT1, LPIN2, LRATD1, LRCH2, LRFN5, LRP12, LRP1B, LRP6, LRP8, LRRC4, LRRC4C, LRRC7, LRRN1, LRRN2, LRRN3, LRRTM1, LRRTM2, LRRTM3, LRRTM4, LRTM2, LSAMP, LSM11, LSM14B, LTN1, LUC7L2, LUC7L3, LY6H, LYPD1, LYPD6B, MACF1, MACO1, MADD, MAFG, MAGEE1, MAGEL2, MAGI1, MAGI2, MAGI3, MAN1A2, MANEAL, MAP1B, MAP2, MAP3K12, MAP3K5, MAP3K9, MAP4, MAP4K3, MAP6, MAP7D2, MAP9, MAPK4, MAPK6, MAPK8IP2, MAPKBP1, MAPRE2, MARCHF1, MARCHF10, MARCHF3, MARCHF5, MARCHF6, MARCKS, MARF1, MARK1, MAST1, MAST2, MAST4, MATR3, MAU2, MBD5, MBLAC2, MBOAT7, MBTD1, MCF2, MCF2L, MCM3AP, MCTP1, MDGA2, MDN1, MECP2, MED1, MED13, MED13L, MED23, MEF2A, MEF2D, MEGF11, MEGF9, MEIS2, MEX3C, MFHAS1, MFSD6, MGA, MGAT5B, MIA3, MIB1, MICAL3, MIER3, MIGA1, MINDY2, MINDY3, MLLT10, MLLT11, MLLT3, MLXIP, MMP16, MN1, MON2, MORC3, MPHOSPH8, MPHOSPH9, MPP3, MPPED1, MPPED2, MRTFB, MSANTD2, MSL1, MSL2, MTCL3, MTF2, MTMR1, MTMR4, MTMR7, MTMR9, MTPN, MTSS1, MTSS2, MTUS2, MYCBP2, MYEF2, MYH10, MYO16, MYO1B, MYO5A, MYO9A, MYRIP, MYSM1, MYT1, MYT1L, MZT1, NAA25, NAA30, NAB1, NALCN, NALF1, NANOS1, NAP1L2, NAP1L3, NAPB, NAV1, NAV2, NAV3, NBEA, NBEAL1, NCALD, NCAM1, NCAM2, NCAN, NCOA1, NCOA2, NCOA6, NCOA7, NCOR1, NCS1, NDFIP2, NDP, NEBL, NECAB1, NECAB2, NECTIN3, NEDD4L, NEFM, NEGR1, NEK1, NEK4, NELL1, NELL2, NEMF, NEO1, NETO1, NETO2, NEURL1B, NEUROD1, NEUROD2, NEUROD6, NEXMIF, NF1, NFASC, NFAT5, NFIA, NFIB, NFIX, NFYB, NGEF, NHLRC1, NIN, NIPA1, NIPBL, NISCH, NKAIN2, NKTR, NLGN1, NLGN2, NLGN3, NLN, NMNAT2, NMT2, NOCT, NOL4, NOS1AP, NOVA1, NOVA2, NPAS2, NPAS3, NPAS4, NPEPPS, NPTX1, NPTX2, NPY, NPY5R, NR2C2, NR2F1, NR2F2, NR3C2, NR4A2, NRARP, NRBP2, NRCAM, NREP, NRG3, NRIP1, NRIP3, NRSN1, NRXN1, NRXN2, NRXN3, NSD1, NSD2, NSD3, NSG2, NT5DC3, NTM, NTS, NUAK1, NUCKS1, NUDT11, NUFIP2, NUP153, NWD2, NXPH1, OCRL, OGA, OGFRL1, OGT, OLFM1, OLFM2, OLFM3, OLIG2, OPCML, OPHN1, OPRL1, OR10G9, OR10K2, OR10P1, OR10V1, OR1L8, OR2A2, OR2A5, OR2AT4, OR2D2, OR2M3, OR51G2, OR5B21, OR5K4, OR6C75, OR6F1, OR8U1, ORAI2, OSBPL1A, OSBPL6, OSBPL8, OTUD4, PABPN1, PACS1, PACSIN1, PAIP1, PAK3, PAK5, PAK6, PALM2AKAP2, PAN3, PANK3, PAPOLA, PAPOLG, PAQR3, PARG, PARP6, PARP8, PBRM1, PBX1, PBX3, PCDH10, PCDH11Y, PCDH17, PCDH19, PCDH20, PCDH7, PCDH8, PCDH9, PCDHAC2, PCDHB16, PCDHGA12, PCF11, PCGF3, PCGF6, PCLO, PCM1, PCMTD1, PCMTD2, PCNX1, PCNX2, PCSK2, PCYT1B, PDE10A, PDE1A, PDE1B, PDE2A, PDE4B, PDE4D, PDE4DIP, PDE7A, PDE8B, PDIK1L, PDP1, PDS5A, PDS5B, PDZD4, PDZD8, PDZRN4, PEG3, PELI1, PEX5L, PFKP, PGAP1, PGBD5, PGM2L1, PHACTR1, PHACTR3, PHC3, PHF12, PHF14, PHF2, PHF20, PHF20L1, PHF21A, PHF3, PHF6, PHIP, PHLPP2, PHYHIPL, PIANP, PIAS1, PIAS2, PIK3CA, PIK3CB, PIK3R1, PIK3R3, PIKFYVE, PIP4K2B, PISD, PITPNC1, PKIA, PKNOX2, PKP4, PLAA, PLCB1, PLCB4, PLCXD2, PLCXD3, PLEKHA1, PLEKHA5, PLEKHA6, PLEKHM3, PLK2, PLPPR3, PLPPR4, PLXNA2, PLXNA4, PLXNC1, PNISR, PNMA1, PNMA2, PNMA8A, PNMA8B, PNOC, PNPLA6, PNPLA8, POGK, POGZ, POLR3F, POU2F1, POU3F1, POU3F3, POU6F1, PPARGC1A, PPFIA2, PPFIA3, PPIG, PPIP5K1, PPM1B, PPM1E, PPM1H, PPM1K, PPM1L, PPP1R12A, PPP1R12B, PPP1R13B, PPP1R14C, PPP1R16B, PPP1R1B, PPP1R21, PPP1R26, PPP1R9A, PPP2R2A, PPP2R2C, PPP2R3A, PPP2R5C, PPP2R5E, PPP4R2, PPP4R4, PPP6R3, PRDM2, PRDM8, PRICKLE1, PRICKLE2, PRKAA2, PRKAB2, PRKACB, PRKAG2, PRKAR2B, PRKCA, PRKCG, PRKX, PRMT8, PRP4K, PRPF38B, PRPF39, PRPF40A, PRR18, PRR3, PRRC2B, PRRC2C, PRRG3, PRRT2, PSD, PSD2, PSD3, PTBP2, PTN, PTPN3, PTPN4, PTPN5, PTPRA, PTPRD, PTPRE, PTPRG, PTPRN2, PTPRO, PTPRR, PTPRT, PTPRZ1, PUM1, PUM2, PURA, PURG, PWWP2A, QKI, QPCT, QRICH1, QTMAN, R3HDM1, R3HDM2, RAB11FIP2, RAB11FIP4, RAB15, RAB22A, RAB3C, RAB3GAP1, RAB3GAP2, RAB6A, RABEP1, RABGAP1, RABGAP1L, RAI1, RALGAPA1, RALGAPB, RALGPS1, RALYL, RANBP2, RANBP6, RANBP9, RAP1GAP2, RAP2A, RAPGEF2, RAPGEF4, RAPGEF5, RAPGEF6, RAPH1, RASA2, RASAL2, RASGEF1A, RASGEF1C, RASGRF2, RB1CC1, RBBP6, RBFOX1, RBFOX2, RBFOX3, RBM24, RBM25, RBM26, RBM27, RBM39, RBM4, RBM5, RBM6, RBMX, RBSN, RC3H1, RC3H2, RCOR1, RCOR3, REEP1, REEP2, RELCH, RELN, REPS2, RERE, RESF1, RETREG1, REV1, REV3L, RFX3, RFX7, RGMA, RGMB, RGS17, RGS7, RGS7BP, RGS8, RIC8B, RICTOR, RIMBP2, RIMKLB, RIMS1, RIMS2, RIMS3, RIMS4, RIOK1, RIOK3, RIPOR2, RLBP1, RLF, RMND5A, RNF111, RNF112, RNF150, RNF152, RNF157, RNF170, RNF182, RNF214, RNF24, RNF38, RNF44, RNFT2, RNGTT, RNPC3, RO60, ROBO2, ROCK2, RORB, RPGR, RPH3A, RPRD1A, RPRD2, RPRM, RPS6KA5, RPS6KA6, RPS6KC1, RPS6KL1, RSBN1, RSF1, RSPRY1, RSRC2, RTF1, RTL5, RTL6, RTN1, RTN4, RUFY2, RUFY3, RUNDC3B, RUNX1T1, RUSC2, RYBP, RYR2, RYR3, SACS, SALL2, SAMD12, SAMD8, SATB1, SATB2, SBF1, SBF2, SBK1, SBNO1, SCAF4, SCAF8, SCAI, SCAPER, SCG3, SCMH1, SCN1A, SCN2A, SCN2B, SCN3A, SCN3B, SCN8A, SCYL2, SCYL3, SEC14L1, SEC24B, SEC61A2, SECISBP2L, SELENOI, SEMA3E, SEMA4F, SEMA5A, SEMA6B, SEMA6D, SENP5, SENP6, SENP7, SERPINI1, SERTM1, SESN3, SESTD1, SETBP1, SETD1B, SETD2, SETD5, SETX, SEZ6, SEZ6L, SEZ6L2, SF1, SF3B1, SFPQ, SFSWAP, SFXN3, SGIP1, SGSM2, SGTB, SH2D5, SH3BP5, SH3GL3, SH3KBP1, SH3RF1, SHANK2, SHANK3, SHC3, SHD, SHISA6, SHISA7, SHISA9, SHISAL1, SHOC2, SHPRH, SHROOM2, SIAH1, SIDT1, SIPA1L1, SIPA1L2, SIPA1L3, SKI, SLAIN1, SLAIN2, SLC12A5, SLC12A6, SLC16A14, SLC16A7, SLC17A6, SLC17A7, SLC1A2, SLC1A4, SLC1A6, SLC22A23, SLC23A2, SLC24A2, SLC24A3, SLC24A4, SLC25A16, SLC25A22, SLC25A23, SLC25A27, SLC25A36, SLC2A13, SLC2A3, SLC30A3, SLC32A1, SLC35E2B, SLC35F1, SLC35F3, SLC36A4, SLC38A1, SLC39A10, SLC4A10, SLC4A4, SLC4A7, SLC5A3, SLC6A1, SLC6A15, SLC7A14, SLC7A6, SLC7A8, SLC8A1, SLC8A2, SLC8A3, SLCO1C1, SLF2, SLIT1, SLIT2, SLITRK1, SLITRK3, SLITRK4, SLITRK5, SLK, SLMAP, SLTM, SMARCA1, SMARCA2, SMARCAD1, SMARCC1, SMARCC2, SMC5, SMC6, SMCHD1, SMG1, SMG7, SMPD3, SNAP25, SNAP91, SNAPC3, SNCA, SNN, SNPH, SNX13, SNX16, SNX27, SNX30, SNX32, SOBP, SOCS7, SON, SORBS1, SORBS2, SORCS1, SORCS2, SORCS3, SORL1, SOS1, SOWAHA, SOX11, SOX5, SOX6, SP4, SPAG9, SPAST, SPATA2, SPATA7, SPATS2, SPECC1L, SPEN, SPHKAP, SPIN1, SPIRE1, SPOCK2, SPOCK3, SPOPL, SPPL3, SPRED1, SPRED2, SPTAN1, SPTBN1, SPTBN2, SPTBN4, SRCIN1, SREBF2, SREK1, SRGAP2, SRGAP3, SRPK1, SRPK2, SRRM1, SRRM2, SRRM3, SRRM4, SRSF11, SRSF12, SRSF5, SRSF7, SS18L1, SSBP2, SSBP3, SSH2, SSTR2, ST6GAL2, ST6GALNAC5, ST7, ST8SIA1, ST8SIA3, STAU2, STIM2, STK32C, STK38L, STMN4, STOX2, STRBP, STRN3, STX16, STX1A, STX1B, STX6, STXBP5, STXBP5L, STXBP6, STYK1, STYX, SUGP2, SUN1, SUSD4, SUZ12, SV2B, SVOP, SYBU, SYN1, SYN3, SYNDIG1, SYNE1, SYNJ1, SYNJ2BP, SYNPR, SYNRG, SYT1, SYT13, SYT16, SYT17, SYT4, SYT7, TAB3, TAC1, TACC1, TACC2, TAF15, TAF2, TAF4, TAFA1, TAFA2, TAMALIN, TANC2, TAOK1, TAOK2, TAOK3, TAPT1, TBC1D14, TBC1D23, TBC1D24, TBC1D30, TBC1D9, TBCK, TBL1XR1, TBR1, TCAF1, TCERG1, TCF4, TDRD3, TEF, TENT4A, TENT4B, TERF2, TESK1, TET2, TGFBRAP1, TGS1, THOC2, THRAP3, THSD7A, TIA1, TIAL1, TIAM1, TLCD3B, TLCD4, TLE1, TLE4, TLK1, TLK2, TLN2, TMCC1, TMCC2, TMED8, TMEFF1, TMEFF2, TMEM106B, TMEM108, TMEM121B, TMEM130, TMEM131, TMEM132D, TMEM150C, TMEM151B, TMEM161B, TMEM169, TMEM170B, TMEM245, TMEM35A, TMEM65, TMEM68, TMEM74, TMEM8B, TMF1, TMOD2, TNIK, TNKS, TNKS2, TNPO2, TNPO3, TNR, TNRC6A, TNRC6B, TNRC6C, TOGARAM1, TOP1, TOP2B, TOX, TOX3, TP53BP1, TPP2, TPR, TRA2A, TRAK1, TRAM1L1, TRANK1, TRAPPC10, TRAPPC8, TRHDE, TRIB2, TRIM2, TRIM24, TRIM33, TRIM44, TRIM46, TRIM8, TRIM9, TRIO, TRIP11, TRIP12, TRO, TRPC1, TRPC3, TRPC4, TRPM3, TRPM7, TRRAP, TSC1, TSC22D1, TSC22D2, TSHZ1, TSHZ2, TSHZ3, TSPAN13, TSPAN5, TSPAN7, TSPOAP1, TSPYL1, TSPYL4, TSPYL5, TTBK1, TTBK2, TTC14, TTC17, TTC28, TTC3, TTC7B, TTL, TTLL7, TTYH1, TUB, TUBGCP4, TULP4, TUT4, U2SURP, UBASH3B, UBE2D1, UBE2H, UBE2K, UBE2O, UBE2QL1, UBE2W, UBE3A, UBE4B, UBN1, UBN2, UBP1, UBQLN2, UBQLN4, UBR1, UBR2, UBR3, UBR4, UBR5, UBTD2, UBXN2A, UBXN2B, UBXN7, UGCG, UGT8, UHMK1, UHRF2, ULK2, UNC13A, UNC13B, UNC13C, UNC5A, UNC5C, UNC5D, UNC80, UPF2, USF3, USP15, USP22, USP24, USP31, USP32, USP33, USP34, USP37, USP46, USP47, USP48, USP7, USP9X, VAMP2, VAT1L, VCPIP1, VEZT, VGF, VIP, VPS13A, VPS13D, VPS37A, VSTM2A, VSTM2B, WAC, WASF1, WASL, WDFY1, WDFY3, WDR17, WDR26, WDR44, WDR48, WDR82, WIPF2, WIPF3, WNK1, WNK2, WSCD2, WWP1, XIAP, XKR4, XKR6, XPO7, XPR1, XRN1, YEATS2, YLPM1, YPEL1, YPEL2, YPEL4, YTHDC1, YTHDC2, YWHAG, YY1, ZBTB11, ZBTB20, ZBTB4, ZBTB41, ZBTB43, ZBTB6, ZC2HC1A, ZC3H11A, ZC3H13, ZC3H14, ZC3H15, ZC3H6, ZC4H2, ZCCHC12, ZCCHC14, ZCCHC7, ZDBF2, ZDHHC14, ZDHHC17, ZDHHC2, ZDHHC21, ZDHHC22, ZDHHC23, ZEB2, ZER1, ZFAND5, ZFC3H1, ZFP1, ZFP2, ZFP30, ZFP37, ZFP62, ZFPM2, ZFR, ZFYVE9, ZIC1, ZKSCAN1, ZMAT4, ZMIZ1, ZMIZ2, ZMYM2, ZMYM3, ZMYM4, ZMYM5, ZMYND11, ZMYND8, ZNF148, ZNF160, ZNF180, ZNF236, ZNF248, ZNF25, ZNF260, ZNF280C, ZNF281, ZNF292, ZNF318, ZNF322, ZNF326, ZNF329, ZNF362, ZNF385B, ZNF423, ZNF445, ZNF451, ZNF462, ZNF616, ZNF624, ZNF638, ZNF711, ZNF827, ZNRF1, ZRANB1, ZSWIM6, ZYG11B, ZZEF1, ZZZ3

Column: pone.0242773.s028.xlsx-292_tissue_expression_S9-gene_id; pone.0242773.s027.xlsx-292_SFARI_gene_score_info_S8-Symbol; pone.0242773.s044.xlsx-s25_genelists_overlap-ASD
Caption: The expression data of the 292 genes, this is found in the supporting excel file.(XLSX)  Click here for additional data file
Genes (292): AGAP1, ANK2, ANK3, ANKRD11, ANKS1B, APBB1, APC, ARHGAP32, ARHGAP33, ARHGEF9, ARID1B, ARNT2, ASAP2, ASH1L, ASTN2, ATP1A3, ATP2B2, ATP8A1, ATRNL1, ATRX, AUTS2, BAZ2B, BCL11A, BIRC6, BRD4, BTAF1, CACNA1A, CACNA1B, CACNA1C, CACNA1D, CACNA1G, CACNA2D1, CACNA2D3, CACNB2, CADM1, CADM2, CAMK2A, CAMK2B, CAMSAP2, CAMTA1, CASK, CDC42BPB, CDH8, CDK13, CELF4, CHD3, CHD5, CHD7, CHD8, CIC, CLASP1, CLSTN2, CLSTN3, CMIP, CNKSR2, CNR1, CNTN4, CNTN6, CNTNAP2, CPEB4, CREBBP, CSNK1E, CTCF, CTNNA2, CTNND2, CUX2, DAB1, DAGLA, DAPK1, DCUN1D1, DDX3X, DIP2C, DLG4, DLGAP1, DLGAP2, DLGAP3, DLX1, DMD, DMXL2, DOCK4, DPP10, DPP6, DPYSL2, DPYSL3, DSCAM, DST, DYNC1H1, DYRK1A, EHMT1, ELAVL2, ELAVL3, EP400, EPC2, EPHB2, ERBB4, EXOC5, EXT1, FBXO11, FEZF2, FGD1, FOXG1, FOXP1, FRMPD4, GABBR2, GABRA1, GABRA3, GABRA4, GABRA5, GABRB3, GAD1, GALNT13, GAP43, GDA, GGNBP2, GIGYF2, GLRA2, GPHN, GPR85, GRIA1, GRID1, GRIK2, GRIK5, GRIN1, GRIN2A, GRIN2B, GRM1, GSK3B, HCFC1, HCN1, HDAC4, HECW2, HERC2, HNRNPU, HOMER1, HUWE1, INTS6, IRF2BPL, ITPR1, JARID2, JMJD1C, KAT6A, KATNAL1, KCNB1, KCND2, KCND3, KCNMA1, KCNQ2, KCNQ3, KDM4B, KDM6A, KDM6B, KHDRBS2, KHDRBS3, KIF21B, KIF5C, KIRREL3, KIT, LRFN5, LRRC4, LRRC7, MAP2, MAPK8IP2, MARK1, MBD5, MECP2, MED13, MED13L, MEGF11, MEIS2, MRTFB, MYH10, MYO5A, MYT1L, NAV2, NBEA, NCOR1, NEGR1, NEO1, NF1, NFIB, NFIX, NIPBL, NLGN2, NOS1, NOS1AP, NPAS2, NR2F1, NR3C2, NR4A2, NRCAM, NRXN1, NRXN2, NRXN3, NSD1, NTRK3, OCRL, OFD1, OGT, OPHN1, PACS1, PDE4A, PDE4B, PDZD4, PHF2, PHF3, PHIP, PLCB1, PLXNA4, POGZ, PRICKLE1, PRICKLE2, PRKCB, PRPF39, PSD3, PTBP2, PTPRB, PTPRT, QRICH1, RAI1, RAPGEF4, RB1CC1, RBFOX1, RBM27, RELN, RERE, RFX3, RGS7, RIMS1, RIMS3, RNF38, ROBO2, SAE1, SATB2, SCN1A, SCN2A, SCN8A, SETBP1, SETD2, SEZ6L2, SHANK2, SHANK3, SLC12A5, SLC1A2, SLC24A2, SLC30A3, SLC4A10, SLC6A1, SLIT3, SLITRK5, SMARCA2, SMARCC2, SNAP25, SPAST, SRGAP3, SRRM4, SRSF11, STX1A, STXBP1, STXBP5, SYN1, SYNE1, SYNJ1, SYT1, SYT17, TANC2, TAOK2, TBR1, TCF4, TLK2, TNRC6B, TOP1, TRIM33, TRIO, TRIP12, TSC1, UBN2, UBR5, UNC13A, UPF2, USP15, USP7, VIP, WAC, WASF1, WDFY3, WDR26, YEATS2, YTHDC2, YY1, ZMYND11, ZNF462, ZNF827

Column: pone.0242773.s024.xlsx-SFARI_S5-gene-symbol
Caption: publication. Finally, for the SFARI collection, all genes up to January 2019 were included (**S5 Table**)  The shortlisted genes from the scoring systems, which can be found in the supporting excel file.(XLSX)  Click here for additional data file
Genes (1046): ABAT, ABCA10, ABCA13, ABCA7, ACE, ACHE, ACTN4, ACY1, ADA, ADAMTS18, ADARB1, ADCY3, ADCY5, ADK, ADNP, ADORA2A, ADORA3, ADRB2, ADSL, AFF2, AFF4, AGAP1, AGAP2, AGBL4, AGMO, AGO1, AGTR2, AHDC1, AHI1, AKAP9, ALDH1A3, ALDH5A1, ALG6, ALOX5AP, AMBRA1, AMPD1, AMT, ANK2, ANK3, ANKRD11, ANKS1B, ANXA1, AP1S2, APBA2, APBB1, APC, APH1A, APP, AR, ARHGAP11B, ARHGAP15, ARHGAP24, ARHGAP32, ARHGAP33, ARHGAP5, ARHGEF10, ARHGEF9, ARID1B, ARNT2, ARX, ASAP2, ASH1L, ASMT, ASPM, ASS1, ASTN2, ASXL3, ATG7, ATP10A, ATP1A1, ATP1A3, ATP2B2, ATP6V0A2, ATP8A1, ATRNL1, ATRX, ATXN7, AUTS2, AVP, AVPR1A, AVPR1B, AZGP1, BAIAP2, BAZ2B, BBS4, BCAS1, BCKDK, BCL11A, BCL2, BDNF, BICDL1, BIN1, BIRC6, BRAF, BRCA2, BRD4, BRINP1, BST1, BTAF1, C12orf57, C15orf62, C4B, CA6, CACNA1A, CACNA1B, CACNA1C, CACNA1D, CACNA1E, CACNA1F, CACNA1G, CACNA1H, CACNA1I, CACNA2D1, CACNA2D3, CACNB2, CADM1, CADM2, CADPS2, CAMK2A, CAMK2B, CAMK4, CAMSAP2, CAMTA1, CAPN12, CAPRIN1, CARD11, CASK, CBLN1, CBS, CC2D1A, CCDC88C, CCDC91, CCNG1, CCNK, CCT4, CD276, CD38, CD44, CD99L2, CDC42BPB, CDH10, CDH11, CDH13, CDH22, CDH8, CDH9, CDK13, CDKL5, CDKN1B, CECR2, CELF4, CELF6, CEP135, CEP290, CEP41, CGNL1, CHD1, CHD2, CHD3, CHD5, CHD7, CHD8, CHKB, CHMP1A, CHRM3, CHRNA7, CHRNB3, CHST5, CIB2, CIBAR2, CIC, CIMAP1D, CLASP1, CLN8, CLSTN2, CLSTN3, CLTCL1, CMIP, CNGB3, CNKSR2, CNOT3, CNR1, CNR2, CNTN3, CNTN4, CNTN5, CNTN6, CNTNAP2, CNTNAP3, CNTNAP4, CNTNAP5, COL28A1, COP1, CPEB4, CPT2, CREBBP, CRHR2, CSMD1, CSNK1D, CSNK1E, CTCF, CTNNA2, CTNNA3, CTNNB1, CTNND2, CTTNBP2, CUL3, CUL7, CUX1, CUX2, CX3CR1, CXCR3, CYFIP1, CYLC2, CYP11B1, CYP27A1, DAB1, DAGLA, DAPK1, DAPP1, DCTN5, DCUN1D1, DCX, DDC, DDX11, DDX3X, DDX53, DEAF1, DENR, DEPDC5, DGKK, DGKZ, DHCR7, DHX30, DIAPH3, DIP2A, DIP2C, DIPK2A, DISC1, DIXDC1, DLG1, DLG4, DLGAP1, DLGAP2, DLGAP3, DLX1, DLX2, DLX6, DMD, DMPK, DMXL2, DNAH10, DNAH17, DNAH3, DNAJC19, DNER, DNM1L, DNMT3A, DOCK1, DOCK10, DOCK4, DOCK8, DOLK, DPP10, DPP4, DPP6, DPYD, DPYSL2, DPYSL3, DRD1, DRD2, DRD3, DSCAM, DST, DUSP15, DUSP22, DVL1, DVL3, DYDC1, DYDC2, DYNC1H1, DYRK1A, EBF3, EEF1A2, EFR3A, EGR2, EHMT1, EIF3G, EIF4E, EIF4EBP2, ELAVL2, ELAVL3, ELOVL2, ELP4, EML1, EMSY, EN2, EP300, EP400, EPC2, EPHA6, EPHB2, EPHB6, EPPK1, EPS8, ERBB4, ERBIN, ERG, ERMN, ESR1, ESR2, ESRRB, ETFB, EXOC3, EXOC5, EXOC6, EXOC6B, EXT1, F13A1, FABP3, FABP5, FABP7, FAM135B, FAM47A, FAN1, FAT1, FBN1, FBXO11, FBXO15, FBXO33, FBXO40, FCRL6, FER, FEZF2, FGA, FGD1, FGFBP3, FGFR2, FHIT, FLT1, FMR1, FOLH1, FOXG1, FOXP1, FOXP2, FRK, FRMPD4, GABBR2, GABRA1, GABRA3, GABRA4, GABRA5, GABRB1, GABRB3, GABRG3, GABRQ, GAD1, GADD45B, GALNT13, GALNT14, GALNT8, GAN, GAP43, GAS2, GATM, GDA, GGNBP2, GIGYF1, GIGYF2, GLIS1, GLO1, GLRA2, GNA14, GNAS, GNB1L, GOLM2, GPC4, GPC6, GPD2, GPHN, GPR139, GPR37, GPR85, GPX1, GRIA1, GRID1, GRID2, GRID2IP, GRIK2, GRIK3, GRIK4, GRIK5, GRIN1, GRIN2A, GRIN2B, GRIP1, GRM1, GRM4, GRM5, GRM7, GRM8, GRPR, GSK3B, GSN, GSTM1, GTF2I, GUCY1A2, H2AZ1, HCFC1, HCN1, HDAC3, HDAC4, HDAC6, HDAC8, HDC, HDLBP, HECTD4, HECW2, HEPACAM, HERC2, HIVEP3, HLA-A, HLA-B, HLA-DRB1, HLA-G, HMGN1, HNRNPH2, HNRNPU, HOMER1, HOXA1, HOXB1, HRAS, HS3ST5, HSD11B1, HTR1B, HTR2A, HTR3A, HTR3C, HTR7, HUWE1, HYDIN, ICA1, IFNG, IFNGR1, IL16, IL17A, IL17RA, IL1R2, IL1RAPL1, IL1RAPL2, IL6, ILF2, IMMP2L, INPP1, INTS6, IQGAP3, IQSEC2, IRF2BPL, ITGA4, ITGB3, ITGB7, ITPR1, JAKMIP1, JARID2, JMJD1C, KANK1, KAT2B, KAT6A, KATNAL1, KATNAL2, KCNB1, KCND2, KCND3, KCNJ10, KCNJ12, KCNJ15, KCNJ2, KCNK7, KCNMA1, KCNQ2, KCNQ3, KCNT1, KCTD13, KDM4B, KDM4C, KDM5B, KDM5C, KDM6A, KDM6B, KHDRBS2, KHDRBS3, KIAA1586, KIF13B, KIF14, KIF21B, KIF5C, KIRREL3, KIT, KLC2, KLF16, KMO, KMT2A, KMT2C, KMT2E, KMT5B, KPTN, KRR1, KRT26, LAMA1, LAMB1, LAMC3, LAT, LEO1, LEP, LILRB2, LIN7B, LMX1B, LNPK, LPL, LRBA, LRFN2, LRFN5, LRP2, LRP2BP, LRPPRC, LRRC1, LRRC4, LRRC7, LZTR1, LZTS2, MACROD2, MAGED1, MAGEL2, MAL, MAOA, MAOB, MAP2, MAPK1, MAPK12, MAPK3, MAPK8IP2, MARK1, MBD1, MBD3, MBD4, MBD5, MBD6, MBOAT7, MC4R, MCC, MCM4, MCM6, MCPH1, MDGA2, MECP2, MED12, MED13, MED13L, MEF2C, MEGF10, MEGF11, MEIS2, MET, MFRP, MIB1, MNT, MOCOS, MRTFB, MSANTD2, MSN, MSR1, MTF1, MTHFR, MTOR, MTR, MTX2, MUC12, MUC4, MYH10, MYH4, MYO16, MYO1A, MYO1E, MYO5A, MYO5C, MYO9B, MYOZ1, MYT1L, NAA15, NAALADL2, NACC1, NAV2, NBEA, NCKAP1, NCKAP5, NCKAP5L, NCOR1, NDUFA5, NEFL, NEGR1, NELL1, NEO1, NEXMIF, NF1, NFIA, NFIB, NFIX, NINL, NIPA1, NIPA2, NIPBL, NLGN1, NLGN2, NLGN3, NLGN4X, NLGN4Y, NOS1, NOS1AP, NOS2, NPAS2, NR1D1, NR1H2, NR2F1, NR3C2, NR4A2, NRCAM, NRG1, NRP2, NRXN1, NRXN2, NRXN3, NSD1, NSMCE3, NTNG1, NTRK1, NTRK2, NTRK3, NUAK1, NUDCD2, NUP133, NXPH1, OCRL, ODAD4, OFD1, OGT, OPHN1, OPRM1, OR1C1, OR2M4, OR2T10, OR52M1, OTUD7A, OTX1, OXT, OXTR, P2RX4, P2RX5, P4HA2, PACS1, PACS2, PAFAH1B1, PAH, PAK2, PARD3B, PATJ, PAX5, PAX6, PCCA, PCCB, PCDH10, PCDH11X, PCDH15, PCDH19, PCDH8, PCDH9, PCDHA1, PCDHA10, PCDHA11, PCDHA12, PCDHA13, PCDHA2, PCDHA3, PCDHA4, PCDHA5, PCDHA6, PCDHA7, PCDHA8, PCDHA9, PCDHAC1, PCDHAC2, PCDHGA11, PDCD1, PDE1C, PDE4A, PDE4B, PDZD4, PECR, PER1, PER2, PEX7, PGLYRP2, PHB1, PHF2, PHF3, PHF8, PHIP, PHRF1, PIK3CG, PIK3R2, PINX1, PITX1, PLAUR, PLCB1, PLCD1, PLN, PLPPR4, PLXNA3, PLXNA4, PLXNB1, PNPLA7, POGZ, POLA2, POMGNT1, POMT1, PON1, POT1, POU3F2, PPFIA1, PPM1D, PPP1R1B, PPP1R3F, PPP2R1B, PPP2R5D, PREX1, PRICKLE1, PRICKLE2, PRKCB, PRKD1, PRKDC, PRKN, PRODH, PRPF39, PRR12, PRSS38, PRUNE2, PSD3, PSMD10, PSMD12, PTBP2, PTCHD1, PTEN, PTGER3, PTGS2, PTK7, PTPN11, PTPRB, PTPRC, PTPRT, PVALB, PXDN, PYHIN1, QRICH1, RAB11FIP5, RAB19, RAB2A, RAB39B, RAB43, RAC1, RAD21, RAD21L1, RAI1, RANBP17, RAPGEF4, RASD1, RASSF5, RB1CC1, RBFOX1, RBM27, RBM8A, RBMS3, REEP3, RELN, RERE, RFX3, RGS7, RHEB, RHOXF1, RIMS1, RIMS3, RIT2, RLIM, RNF135, RNF38, RNPS1, ROBO1, ROBO2, RORA, RPL10, RPP25, RPS6KA2, RPS6KA3, SAE1, SAMD11, SASH1, SATB2, SBF1, SCFD2, SCN1A, SCN2A, SCN4A, SCN5A, SCN7A, SCN8A, SCN9A, SCP2, SDC2, SDK1, SEMA5A, SERPINE1, SETBP1, SETD1B, SETD2, SETD5, SETDB1, SETDB2, SEZ6L2, SGSH, SGSM3, SH3KBP1, SHANK1, SHANK2, SHANK3, SHOX, SIK1, SIN3A, SLC12A5, SLC16A3, SLC16A7, SLC1A1, SLC1A2, SLC22A15, SLC22A3, SLC22A9, SLC24A2, SLC25A12, SLC25A14, SLC25A24, SLC25A27, SLC25A39, SLC27A4, SLC29A4, SLC30A3, SLC30A5, SLC33A1, SLC35A3, SLC35B1, SLC38A10, SLC39A11, SLC45A1, SLC4A10, SLC6A1, SLC6A3, SLC6A4, SLC6A8, SLC7A3, SLC7A5, SLC7A7, SLC9A6, SLC9A9, SLCO1B3, SLIT3, SLITRK5, SMAD4, SMARCA2, SMARCA4, SMARCC2, SMC1A, SMC3, SMG6, SNAP25, SND1, SNRPN, SNTG2, SNX14, SNX19, SOD1, SOX5, SPARCL1, SPAST, SPP2, SRCAP, SRD5A2, SRGAP3, SRRM4, SRSF11, SSRP1, ST7, ST8SIA2, STAG1, STAT1, STK39, STX1A, STXBP1, STXBP5, STYK1, SUCLG2, SYAP1, SYN1, SYN2, SYN3, SYNCRIP, SYNE1, SYNGAP1, SYNJ1, SYT1, SYT17, SYT3, TAF1, TAF1C, TAF1L, TAF6, TAFA2, TAFA3, TANC2, TAOK2, TBC1D23, TBC1D31, TBC1D5, TBC1D7, TBL1X, TBL1XR1, TBR1, TBX1, TCF20, TCF4, TCF7L2, TDO2, TECTA, TERB2, TERF2, TERT, TET2, TGM3, TH, THAP8, THBS1, THRA, TLK2, TM4SF19, TM4SF20, TMEM231, TMLHE, TNIP2, TNN, TNRC6B, TOMM20, TOP1, TOP3B, TPH2, TPO, TRAF7, TRAPPC6B, TRAPPC9, TRIM33, TRIO, TRIP12, TRPC6, TRPM1, TSC1, TSC2, TSHZ3, TSN, TSPAN17, TSPAN7, TSPOAP1, TTI2, TTN, TUBGCP5, TYR, UBA6, UBE2H, UBE3A, UBE3B, UBE3C, UBL7, UBN2, UBR5, UBR7, UCN3, UNC13A, UNC79, UNC80, UPB1, UPF2, UPF3B, USH2A, USP15, USP45, USP7, USP9Y, UTRN, VASH1, VDR, VIL1, VIP, VLDLR, VPS13B, VRK3, VSIG4, WAC, WASF1, WDFY3, WDR26, WDR93, WNK3, WNT1, WNT2, WWOX, XIRP1, XPC, XPO1, YEATS2, YTHDC2, YWHAE, YY1, ZBTB16, ZBTB20, ZC3H4, ZMYND11, ZNF18, ZNF292, ZNF385B, ZNF407, ZNF462, ZNF517, ZNF548, ZNF559, ZNF626, ZNF713, ZNF774, ZNF8, ZNF804A, ZNF827, ZSWIM5, ZSWIM6, ZWILCH

Column: pone.0242773.s026.xlsx-HPA_data_S7-normal_tissue_ensembl; pone.0242773.s026.xlsx-HPA_data_S7-normal_tissue_gene
Caption: genes to filter out low abundance genes with TMP≥3 in both CNS and PT (**S7 Table**)  HPA data relating to ASD genes.This can be found in supporting excel file.(XLSX)  Click here for additional data file
Genes (231): AGAP1, ANK2, ANK3, ANKRD11, ANKS1B, APBB1, APC, ARHGAP32, ARHGAP33, ARHGEF9, ARID1B, ARNT2, ASAP2, ASH1L, ATP1A3, ATP2B2, ATP8A1, ATRX, AUTS2, BAZ2B, BCL11A, BRD4, CACNA1A, CACNA1B, CACNA1C, CACNA1D, CACNA2D1, CACNB2, CADM1, CADM2, CAMK2A, CAMK2B, CAMSAP2, CAMTA1, CASK, CDC42BPB, CDH8, CDK13, CELF4, CHD3, CIC, CLASP1, CLSTN2, CMIP, CNR1, CNTN6, CNTNAP2, CREBBP, CSNK1E, CTCF, CTNNA2, CTNND2, DAB1, DAGLA, DAPK1, DCUN1D1, DDX3X, DIP2C, DLG4, DLGAP3, DLX1, DMD, DMXL2, DPP10, DPP6, DPYSL2, DPYSL3, DSCAM, DST, DYNC1H1, DYRK1A, ELAVL2, ELAVL3, EP400, EPC2, EPHB2, ERBB4, EXOC5, EXT1, FOXP1, GABBR2, GABRA1, GABRA3, GAD1, GALNT13, GAP43, GDA, GGNBP2, GIGYF2, GLRA2, GPHN, GRIA1, GRIK2, GRIN1, GRIN2A, GRIN2B, GRM1, GSK3B, HCN1, HDAC4, HECW2, HERC2, HNRNPU, HOMER1, HUWE1, INTS6, IRF2BPL, ITPR1, JARID2, JMJD1C, KAT6A, KCNB1, KCND2, KCND3, KCNMA1, KCNQ2, KDM6A, KDM6B, KHDRBS2, KHDRBS3, KIF21B, KIF5C, KIRREL3, KIT, LRFN5, MAP2, MECP2, MED13L, MEIS2, MRTFB, MYH10, MYO5A, NAV2, NBEA, NCOR1, NEGR1, NEO1, NF1, NFIB, NFIX, NIPBL, NLGN2, NOS1, NOS1AP, NPAS2, NR3C2, NR4A2, NRCAM, NRXN3, NSD1, NTRK3, OCRL, OFD1, OGT, OPHN1, PACS1, PDE4B, PDZD4, PHF2, PHF3, PHIP, PLCB1, PLXNA4, POGZ, PRICKLE1, PRKCB, PRPF39, PSD3, PTBP2, PTPRB, PTPRT, QRICH1, RAI1, RAPGEF4, RB1CC1, RBFOX1, RBM27, RERE, RFX3, RGS7, RIMS1, RNF38, ROBO2, SAE1, SATB2, SCN2A, SETBP1, SETD2, SEZ6L2, SHANK2, SHANK3, SLC12A5, SLC1A2, SLC30A3, SLC4A10, SLC6A1, SLIT3, SMARCA2, SMARCC2, SNAP25, SPAST, SRGAP3, SRSF11, STX1A, STXBP1, STXBP5, SYN1, SYNE1, SYNJ1, SYT1, TANC2, TAOK2, TBR1, TCF4, TNRC6B, TOP1, TRIM33, TRIO, TRIP12, TSC1, UBN2, USP15, USP7, VIP, WAC, WASF1, WDFY3, WDR26, YTHDC2, YY1, ZNF827
